Paper: PMC7540976
Source: Rummagene, which extracts columns of genes from supplementary tables. Genes are given as human symbols even where the study used another organism, and not in the table's order.

Column: CAS-111-3912-s001.docx-3-Unnamed_1
Caption: PMS2 were obtained and validated by Sanger sequencing. Primer sequences are listed in Table **S1**  Supplementary Materials  Click here for additional data file
Genes (17): ATM, BARD1, BRIP1, CHEK2, MLH1, MRE11, MSH2, MSH6, MUTYH, NBN, PALB2, PMS2, POLE, RAD50, RAD51C, RAD51D, TP53
